Paper: PMC4473262
Gene lists read by software from the paper's tables and supplementary files (Rummagene). Names were converted to human gene symbols, whatever the organism studied; row order is not kept.

Column: pgen.1005274.s019.xlsx-Enrichment-TF
Caption: explanation of the process. A summary of all enriched TFBS can be found in **S7 Table**  Enrichment of TFBS in promoter regions per single metabolite / metabolic pathway.(XLSX)  Click here for additional data file
Genes (106): NR4A2 NKX3-1 YY1 FLI1 RUNX1 SPIB CTCF TP53 EGR2 PPARG HLF USF1 AR SP2 NFKB1 TFAP2A NFIL3 ARID3A E2F3 PBX1 E2F4 REL NFYA ZBTB33 CDX2 RFX5 E2F1 POU2F2 DUX4 FOXO3 JUNB IRF2 FOXA1 STAT3 MEF2A ESR2 KLF5 TP63 IRF1 INSM1 NR2C2 FOXP1 PAX5 FOXD1 PRDM1 TCF7L2 MAFF HNF4G HNF4A NFATC2 ZEB1 GATA2 FOXF2 FOXC1 ESR1 MAX FOXL1 RFX2 TFAP2C HSF1 FOXP2 E2F6 FOXI1 RUNX2 FOS SREBF2 SOX9 HOXA5 REST GATA3 ESRRA CEBPA EHF EBF1 SREBF1 ZNF263 FOSL2 TEAD1 STAT1 SRF NRF1 SRY NHLH1 JUN ELF5 FOSL1 SP1 THAP1 TBXT NR3C1 MEF2C NR2F1 RREB1 NFYB CREB1 FOXH1 HNF1A JUND PLAG1 USF2 RELA MAFK HNF1B EGR1 FEV TBP

Column: pgen.1005274.s013.xlsx-Metabolite-mRNA_associations-mRNA; pgen.1005274.s015.xlsx-Cell-type_markers_BMTI-mRNA_BMTI_included
Caption: for this particular dataset, Spearman and Pearson correlations produced almost identical results (S1 Fig). **S1 Table**  All statistically significant associations between metabolites and transcripts.(XLSX)  Click here for additional data file
Genes (491): SLC45A3 NDUFB2 GHRL CCR2 FAR2 PDCD10 PSENEN CDC42 CABIN1 LIMK2 NDUFS4 TLE5 TLR2 BBS2 DDX59 TLR5 STRADB IRS2 GUK1 ERBB2 GSTO1 DEF8 VAMP8 GPR146 FOXO1 ENPP3 KYNU CTTN TP53INP1 IFI44L CIRBP ABCG1 SLC29A1 IFNAR1 HIGD1A OLR1 TMEM86B MRPS18C COXFA4 CACNA1I NFYA MSI2 KLF9 CHMP6 ITM2C ZNF585A CACNG6 GMPR MRPL21 CBLB RPL22 ITK ECHDC3 SNRNP70 TFDP1 RPL41 PHF12 KCNJ2 AVPI1 SEMA4D IFIT2 LHFPL2 ZDHHC18 NOTCH1 ELOB RPL11 PTGS2 MBOAT7 ACKR1 RPA3 CIB2 MME IL18R1 IL2RB BEST1 LRRC26 SLC4A1 REM2 FCGR2A ZBTB16 HSH2D HLA-DMB MTA1 KRT1 GLRX5 ZNF236 RPL26 ADAM8 BBS4 CCNA1 PIK3R2 GATA2 GLUL RIOK3 AHSP TRIM10 KANK2 H2BC5 HAGH FCER1A KCNJ15 CPT1A GYPB H2AC20 ARHGAP25 RPL26L1 RNF144B ATG16L2 ACADVL BTN3A1 NFKBIA WDR75 PRF1 TNFSF13B HAL PDE5A RNF11 LIPG PLEKHG3 VAMP5 DENND11 DCAF12 TBPL2 DUSP18 ATP5MF HSPE1 LAT2 FKBP5 ANKRD9 KRT23 AMDHD2 TXNDC17 AGFG1 HCK SLC45A4 CTDSP2 BNIP3L ATG7 BTAF1 TRIM58 COMMD6 BCL6 CEBPD LILRA5 RPIA TMUB2 LCN2 CCDC85C NDUFB3 SCAMP5 IGF2BP2 UQCR10 RAB2B MMP25 EIF3B EPB41 ABCA1 RPL39L GBP1 DNAJA1 RPL12 IFITM2 SNTB1 PRSS3 LTF RFX2 IGFBP1 P2RX7 AQP9 HMBS MAN2A2 ARHGEF12 NUP160 SLC16A5 UQCRH CMTM3 MMRN1 ARL4A CGGBP1 BOLA3 ZNF831 GRAMD4 OASL HERC5 PRPF4 KEL SOD2 PAX7 TENT5A ALDH3B1 PDE4D ERH ETS1 DARS1 KRT86 SRRD CXCL10 MAPRE2 CD300A COMMD8 UPP1 ABCF2 KIF21B COL17A1 TOMM40 GADD45A KIR3DL1 SLC19A1 PPP1CA NEU1 DUSP2 TENT5C BTLA KLHL3 SLC15A4 HEMGN TMEM203 MAP2K4 RPS21 RMDN3 TCN1 NCOA6 PARP9 UBALD2 CEACAM1 IFIT3 SNX25 HBQ1 APEX1 NCSTN CASP4 DDX1 MYL6 ZNF30 DPH3 PITHD1 PARP14 MXD1 OLIG2 ATM RBX1 PRSS33 COX7C GIMAP7 DUSP1 MYL4 TMEM126B PHC2 PPP1R3B OCIAD1 NCF4 TMOD1 SF3B6 SAR1B AGPAT4 OSBPL9 BIN3 TMEM184B TRPM6 RPS24 RASD1 DPCD ADGRG1 PSME2 CTSL AUTS2 ZNF763 OLIG1 CDKN2D ATP5ME PSPC1 ADA2 SERPING1 MAX ATP5PF CA1 CXCR5 FBXO7 HDC PPM1A TACC1 MS4A2 SMAP2 SYN2 PPM1F IFNAR2 ATP5PD RPS15A BPGM KLRD1 RPS27L TMCC2 GAB2 PILRA SEC61G SPAG7 GZMB CERK ATP6V0B OPRL1 EPSTI1 MANSC1 HMOX1 SIAH2 C1RL ZC3HAV1 MGST1 POLR1C TRAK2 SRSF9 DUSP5 FCMR PLIN2 RAB11FIP1 S1PR5 SOCS1 SAMD9L ITLN1 ATP5MG UFC1 ID2 FCAR GTF2H5 RPL34 PFDN5 ROPN1L NLRP12 TFF3 SLC6A6 RERE IL17RA MX2 ASPRV1 CISD2 SYTL3 SLC7A5 DENND3 FECH MYO1F SEMA3A UBL5 MAPK14 MCOLN3 KMT2E MKRN1 MCCC1 ANKRD22 RBM38 MS4A3 OPTN PTRH2 UQCRB TXN CDKL1 NR2C1 UBE2F HMGXB4 ACTR1B TEX101 TOMM7 SLC14A1 HDGF COX6C SIGLEC5 PISD TYROBP LAPTM5 MARCHF8 STAT2 MMP8 SELENBP1 SUSD6 TPGS2 TOP1MT SESN3 CHPT1 RRAS BTF3 GASK1B TIMM23 STAT4 OSCAR NR4A2 RPL31 PAK1 CPA3 RWDD1 POLR1D TNFRSF21 ARPC5L UCKL1 PFKFB4 COX7A2 PNP CPEB2 TMEM158 CXCR4 IFIT1B DNAJB9 PDE3B CUTA SNRPD2 CELF2 ARG1 SNCA RPL9 RPL36 LTBR PBX1 HINT1 CASP9 RPL30 METRNL FBL RIC8A RPL35A ACSL3 PLEK2 TPD52L2 SH2D1B SLC25A20 DNAJA4 RPL7 SLIRP AKR1C3 STX3 RPL21 N4BP2L2 MX1 SLC6A9 ZNF621 EPAS1 XPO6 TSEN34 RNF24 UBAP1 LILRB1 CAV2 RAB24 TMEM140 DBI HEMK1 TP53I13 TMEM165 TAP1 RPS27 TNFSF14 CRK ALPL RGS10 ADIPOR1 FBXW8 HELZ2 SELENOK S100A8 GYPE LINGO2 TNFSF13 UQCRQ PLPP6 FFAR2 LPAR2 MYO1G LIN7A FIGNL2 MAPK3 SH3GLB1 IRF8 CTNNAL1 HAVCR2 CD7 PDZK1 SLPI IAH1 ZMAT2 IDH2 DDIT4 PTPRE FOS GSK3B FPR1 MRPL14 RNF135 GPER1 PDK4 PIP4K2A DPEP2 HBP1 FNBP4 SRSF6 REXO2

Column: pgen.1005274.s016.xlsx-Tabelle1-Unnamed_3
Caption: causal effect. At an FDR of 0.05, none of the tested pairs remained significant (**S4 Table**)  Mendelian randomization results.(XLSX)  Click here for additional data file
Genes (249): ANKRD9 ATG16L2 GMPR SELENBP1 UBAP1 LPAR2 TRAK2 MAPK14 IFIT1B ADA2 RPS21 SYN2 SIGLEC5 H2BC5 PTPRE GAB2 ADGRG1 OPRL1 ASPRV1 OSCAR ITLN1 HEMK1 NCSTN TNFSF13 GTF2H5 C1RL PBX1 NFKBIA PITHD1 RGS10 ACSL3 IFITM2 BPGM KLRD1 GPER1 CDC42 SLC25A20 AGFG1 CCNA1 ZNF621 NCOA6 SIAH2 RERE MARCHF8 WDR75 ITK IFNAR2 TPGS2 ZNF30 S1PR5 TENT5C TMEM140 CCR2 ACTR1B MX2 TRPM6 HDC ACKR1 ACADVL MMP25 RPL41 CDKN2D GPR146 RIOK3 KLHL3 TP53I13 TMEM184B LILRA5 SNCA HLA-DMB KRT23 ARG1 SLC4A1 ADIPOR1 CPEB2 CAV2 IFNAR1 CUTA GHRL SH3GLB1 LILRB1 SAMD9L LINGO2 VAMP8 HBQ1 HDGF ABCG1 ALDH3B1 ATP5MF DPH3 OASL KCNJ15 N4BP2L2 BIN3 PLEKHG3 TMEM86B LAPTM5 PLPP6 OLIG1 CASP9 TFDP1 MAX DDX59 IL18R1 BBS2 PHC2 MCCC1 DARS1 CTNNAL1 PPM1F IFIT3 KCNJ2 TMOD1 ATG7 BEST1 KRT86 FCGR2A FCAR GASK1B TOP1MT UQCRQ BNIP3L TEX101 GYPB MRPL14 HAGH GADD45A FECH GYPE CDKL1 DENND3 TXN SEMA4D CGGBP1 RPS27 GSK3B PISD LAT2 CERK CTSL MSI2 MAPK3 PPP1R3B COX7C CPT1A SLC14A1 PDK4 RPL36 RFX2 SNX25 RPS15A ZMAT2 HMGXB4 GLUL KRT1 FNBP4 AKR1C3 STRADB MTA1 AHSP GRAMD4 TLE5 ALPL CTTN TFF3 SOD2 IGFBP1 MX1 SH2D1B PPM1A TOMM7 PLEK2 HEMGN COXFA4 TRIM58 VAMP5 RPL12 SPAG7 SLC7A5 HAL BTN3A1 CHPT1 KEL RBX1 HMBS RAB2B PLIN2 MAPRE2 LIMK2 TRIM10 RPL21 ZNF763 UPP1 CMTM3 DBI ZNF831 SERPING1 RPL26 OPTN EPAS1 TSEN34 LIPG RNF144B OCIAD1 SRSF6 NDUFB3 MYO1G TMEM158 POLR1D CXCL10 UCKL1 CBLB ECHDC3 SLC6A6 EPSTI1 RNF11 LIN7A CTDSP2 SNRNP70 RPIA GLRX5 DUSP18 KYNU NR2C1 PFDN5 SLC45A4 MKRN1 PIK3R2 SESN3 CCDC85C GATA2 AGPAT4 ATP5MG DCAF12 FIGNL2 MYL4 FPR1 HMOX1 ENPP3 KIR3DL1 UBE2F GZMB CA1 PARP14 ITM2C MRPL21 IGF2BP2 SELENOK CIRBP

Column: pgen.1005274.s015.xlsx-Markers_Palmer_et_al-Gene_Symbol
Caption: respectively were not specifically attributable to any blood cell type (see Fig 2C and **S3 Table**)  Cell type specific origins of BMTI transcripts.(XLSX)  Click here for additional data file
Genes (803): ADIPOR1 PCSK1 RAB9A SH3BP5 HLA-DRB1 MAP2K3 PSMB3 IL18R1 ZIC2 INPPL1 CDK18 TGFA IFITM2 ATP6V0B ID2 FBLN5 ADAM19 F5 BUB1B TIAM2 JCHAIN TPPP2 KLRG1 TRERF1 BANK1 FYB1 SCRN1 IDH2 CISH NIBAN3 OLAH NAGA DNAAF9 IL6R CD3E RIPK2 FCGBP MRPL49 TEAD2 QPCT WNT10B TRIO UBR5 TBC1D1 TCF21 TSEN54 S100A8 HLA-DMA GPX1 SLC2A5 SYNE2 MAP3K8 HLA-DOB HRK FLT3LG HUWE1 SLC22A4 NCF1 EGLN1 PLEKHO1 LPAR6 NAP1L5 BST2 TLR7 TMC6 ABTB1 S100P GATA3 RGS2 PIGS MMP20 DYSF MYADM ANXA4 CD72 BLK CD1D SSPN NBPF14 SYPL1 IL7R RPS24 HDGF RPS6KA2 SEMA4D MAPKAPK5 RPL23 GABARAPL1 ADGRG1 OXCT1 PXN CA2 FIG4 MOB3B FPR1 RRAS2 SPOCK2 CSF3R ACSL1 HLA-DQA1 ITM2A SQOR BNIP3L TSPAN32 AQP3 SKAP2 CD28 CXCR2 CDKN2A IRF4 TSPAN5 AAK1 BIRC3 TRA SWAP70 ART4 PMAIP1 SPTBN2 TAP1 AFF3 PTAFR CD79A HERPUD1 TMCC1 IFI27 APOC2 DOCK9 LSM3 SIGLEC5 SHMT2 RAB2B SLC15A4 FCRL5 CSF2RB BACH1 RPL27 CMTM6 TMEM121B FTL OAZ1 TPI1 SLA SOD2 SAMD9 LHFPL2 SP140 LPAR2 UVRAG MEGF9 LRIG1 SLC39A8 SOCS3 PIK3R1 ST14 SERPINB6 XK VIPR1 ZNF207 FLII ELF4 FAM162A PRKCI ATF4 CREG1 SLC25A39 NIBAN1 ARL5B GSN MAP1A CD74 TMEM259 RAB30 NXPH3 C9orf78 CD1B RTKN2 ABHD5 HLA-DMB NDE1 CD96 C1orf21 TLR8 PICALM RASGRP1 DNASE1 MAN1C1 PEA15 AOX1 MLLT3 CITED2 PDE4D IGL LEPROTL1 FMOD MOG GLDC PDK1 DNAJC10 LCP2 OPTN WDR83OS KDM4B DHRS7 LINS1 PSEN2 MOB3A CYP17A1 BSG CNGB3 TPD52 CHI3L1 CCL5 PKM IMPA2 TIAM1 HLA-DRA CHST15 JUN TNIK ICAM3 SIAH2 ZAP70 PGD RXRA MPP1 RGS10 UBXN6 TFE3 BAG3 STX7 RPL21 CHD7 GIPC1 ARL4C GSDME TUBB6 KLHL12 PYGL TFEB APOE FUBP1 HLA-DPB1 CORO1C RNF213 CORO2B TNS3 LIMK2 SQSTM1 PLCG2 GRN NR4A2 IFNGR2 STAMBPL1 CXCR5 EPB41L2 JUP CYB561D2 ITPR1 SELPLG IL6ST STAT4 SEMA4B EEIG1 FCGRT GATA6 STRBP ALPL VNN2 BTNL9 LGALS3BP ERRFI1 RHOH GFI1 H2BC12 ITGB1 TIMM21 NUP88 CCDC50 STAP1 LRRK2 RAB10 ARRB2 CHERP MAPK1 SNX10 TNFRSF25 MGME1 DAPP1 CDC14A ZNF599 SSU72 CD3G BLNK LDHA TCL1A RALGAPB CST7 SLC25A27 DYNC2I2 BRD4 PRKCA COX6C GNB2 CD22 VPREB3 FBXO41 VPS28 TTC7A CEP41 PDE9A PCYT2 PCSK5 NAMPT GLIPR1 DOCK5 ACTN1 UBE2J1 ACTA2 MXI1 FIS1 ARHGEF3 SMOX S100B ADK CD8A ANXA1 GRK3 GLUL HPCA MARCKS MAD2L1BP FYN ABCA1 RNF141 AGO4 IFIT3 ATP6V0A1 MPP7 ATP6V1B2 CPVL PAK1 COL16A1 STRADB RAB43 PPM1A CYTH1 SNX27 PPM1F CTSW TNFSF8 HLA-DRB5 HAPSTR1 GM2A ZDHHC18 SERPINB7 PLXDC1 ARAP3 HOXB2 LYPLA2 STAT6 ATOSB CETN3 INHBB RALGPS2 ITM2B RPS6KA5 NR1H4 LYN CCR2 RHOBTB2 PRC1 RNASE2 RBMS1 GBP2 COPS3 NCOA4 STAG3 RWDD3 ATG4A OLIG1 ALAS2 GUK1 JAKMIP1 TRIM26 ADRB2 SLC19A1 KLF1 SYT1 INPP4A PIM1 CBX4 SPI1 XYLT1 RFXANK TCF4 SLC7A7 MSRA LYAR NOL4L POLD4 EVI2B FCRL1 BCL2L1 CORO1A PGAM1 AIM2 TM9SF2 CDR2 TSPAN14 RAP1GAP2 EPHX1 TARP ZNF598 BMF HBG2 NPTXR CD200 STX6 WEE1 PLAAT4 MNDA KYNU DEFA1 MYCN ST6GALNAC2 PMEPA1 MATN2 BEX3 SUN2 TMCC2 SYNGR2 IFIT2 SIDT2 FGD2 EGR1 EEF2 GCA MB PARP14 ARHGAP10 LCK ODC1 FBXO10 IL1RN FCGR3B PRF1 MCTP2 S100A11 ITGA6 SH2D1A AMFR GUCD1 CTSS CLIC4 CD180 ANXA5 EIF4E3 PTGER2 KLHL14 CREB5 USP6NL NPL SLPI NSUN4 NFE2 PIK3AP1 IRF8 SETBP1 SLC35D2 HLA-DOA ZC3H15 SRGAP2 MARVELD2 FKBP8 C9orf40 RER1 POU2F2 ADAM28 EVI5L OSBP2 NINJ2 EPB42 TIGD3 SPIB PALM2AKAP2 CEBPB NRBF2 ZNF154 IFITM1 CDC34 LEF1 AKTIP ITGB7 LAMP2 MYBL1 MMP11 LGALS9 TECPR2 UBE2B FBXL5 IL1R2 CTSB CPQ SEC14L1 MAL CDIPT MYD88 POU2AF1 ZCCHC7 E2F5 TCF7 TSPAN2 TESPA1 PRICKLE1 LPIN2 FCGR2B MARCHF1 ADA CTSH PCCA CNR2 SNPH RGS13 RUNX2 IKBKG PPP1R3D KLRC1 DNAJB1 ITPKB PPP3CA ATXN2L RPS14 FGF9 ATP6V0C LYZ FZD5 MAST4 KIAA1191 IGLL1 WDR11 LILRA2 DMXL1 DDR1 GRINA RBM7 LIMA1 SH3BGRL3 BACE2 RPL35 TOB1 PCP2 SLC25A37 KLRK1 MYO1E GNLY JAZF1 IL32 HSPA5 DUSP6 WIPF1 IL13RA1 CDC25B H3-3A PIP SDCBP GZMK SOAT1 BEST1 GYPB CR1 CYB561A3 NFKBIE RPL32 TST SLC2A1 FCRLA CD8B TRB EIF2AK1 BTK BTLA ACVR2B DENND4B TNFAIP3 PLPP5 ANK2 COX7B DTX1 TLR10 RASSF2 HSP90AA1 GBP1 XPO6 KRIT1 TACC3 CYSLTR1 GIMAP4 TMOD1 CD79B ACOX1 RAC1 SERPING1 RPS6 OSBPL10 WT1 YBX3 DIRAS3 BCL7A CD38 C11orf24 CTSC GSTZ1 CD6 MTPN KRT8 MEF2C SAV1 GCNT1 CTSZ HLA-DQB2 PCK1 LY86 LMO2 CD5 CD48 TNFRSF17 MKRN1 CAMK4 PRRC2B SYK HSPA6 UBE2L6 TXK TM4SF1 CD86 COL14A1 TMCC3 TRAT1 MECOM PRCP NSG1 SNX2 HCAR2 CR2 HLA-DQB1 INPP4B RFX1 SATB1 RPS3A UPP1 MYBL2 UBN1 TRIM56 ACVR1B SELENBP1 JADE3 HECW2 ABCF1 LAT CD3D PIK3C2B PAX5 TNFRSF10C VMP1 NAP1L1 HSPA1A SH3GLB1 IL4R DLX4 C3AR1 DCAF12 SAP30 MX2 RTN3 CD302 RPL31 TSPAN7 LDHB BCL11A CNPPD1 PLXNC1 NELL2 BCL11B MET BCL6 CD2 DNASE1L3 ZBTB16 DHRS9 TMA7 SESTD1 LRRN3 ADM CD1C PLEKHG3 EBF1 CYBB TMED8 SERPINE1 ARID3A LECT2 SMAD3 AQP9 TALDO1 GALT RFX5 MMP9 APBA2 RGS20 SORL1 SNCA HLA-DQA2 PPP1R18 MSRB1 SLCO3A1 LGALS3 NCF2 LTBP4 ALOX5AP TSPAN3 NPRL3 CD83 APOBEC3B PI3 TBX21 NPDC1 DPP4 RNASE6 UQCRB RPS21 SPEG FGL2 MGAM NCF4 CD24 GMPR ZNF185 GSPT1 CHMP2A ATP1A1 FHIT RPL11 PLEK2 ATP5F1B PPM1D PRKCQ FAXDC2 CD19 KLRB1 RCSD1 SGCE CDA GZMH GPSM3 ALDH2 RNPEP TPP2 CCNG2 HLA-DPA1 PRKCE HSPA1L BIN2 PRSS50 ADGRE2 SLC31A2 CAMP TNFRSF18 CIITA WWP1 LARGE2 RORA MEN1 SMC6 MME TTR NKG7 HHEX SUMF1 RNF144A GNA12 MTSS1 CCND2 CELF2 TSPAN9 GIMAP2 DUSP16 RUBCNL SLC22A3 IL18RAP STX3 IL2RB UROS IRAG2 FOXP1 PLEKHF2 KCNJ2 ITK TNFRSF10A ALOX5 CD247 S100A10 PNOC DUSP2

Column: pgen.1005274.s015.xlsx-Markers_HaemAtlas-Gene_symbol
Caption: respectively were not specifically attributable to any blood cell type (see Fig 2C and **S3 Table**)  Cell type specific origins of BMTI transcripts.(XLSX)  Click here for additional data file
Genes (1652): CD19 GOLGA8T TSEN34 HES4 RAB3D CDC42EP2 TMEM273 DKK3 BASP1 CRISP2 CCDC125 NLRP3 CD1B GNG3 MYOF BAZ2B OSGIN2 ISYNA1 ARG2 SMAD6 PIAS1 SELL BLNK LRRK2 APLP2 DYNC2I2 TLR6 CTSH MAOA CKB ATP2C1 CTSG IDO1 PMEPA1 MPPE1 ADAMTS3 MCAT ZBTB48 CDA TSHZ2 GNG7 CLMB TCN2 FAM3C CDC42EP4 LYZ SHTN1 LSP1 TMEM120A SMTN SLC38A11 FFAR2 RNF24 GET1 DHRSX CPB1 SPI1 TAGLN2 MYOM1 PPP1R18 OSBPL8 LTF DKK1 CEACAM1 WFDC1 RMND5A SIRPA SELP PLD1 GP1BA TMSB15B CARD8 PIGB MYO1D NCF2 ALAD PRKACB CTTNBP2 NFIL3 RASD1 ADAM8 C5 ZNF703 DEDD2 ATP1B2 ITPKA PDE5A GK THUMPD2 CPD MAGT1 XKR8 GSTT1 ZNF18 TNFRSF19 ANGPT1 KCTD12 ZNF746 TRIM21 SAV1 S100A11 BAMBI JCHAIN CD79A H2AC6 HIF1A NETO2 BCL11A PHOSPHO1 RNF103 P2RX7 KIT RBM47 IGSF6 MPZL1 ABTB1 S1PR5 FAS TRAP1 ACOX2 IRF1 FGFBP2 ASAP2 APOE CRIP2 KREMEN1 HLA-DQB1 INPP4B ARID4A HPS1 TPPP3 STK40 ADGRA2 OPN3 PI3 GPR18 NDE1 AQP3 CAT MGLL F2RL1 PLEKHF2 PACSIN2 HNMT CDK14 ZNF33A ADGRE3 ABCB4 CASC3 RRN3 AMMECR1 HBG1 REXO2 HEBP1 SLC37A1 PROK2 BEX1 SAMD14 MED13L IRAG1 TEAD2 NAA38 CA4 MANF NINJ1 ADTRP OAT MANSC1 STEAP4 ANXA3 SELENBP1 SPA17 RIN2 IFI30 NCOA1 KIR2DL1 CMTM2 SMIM14 NHSL3 OLIG2 KATNBL1 MOB3A F2R EPB41L3 QPCT TNFRSF17 SERPINB8 FECH RAB43 IFITM2 STXBP3 LPCAT2 ADAM15 EHD4 FHOD1 TPM2 MAPK12 MEIS1 NETO1 RAB33A TOP6BL RNASET2 CMTM5 KDM4B OSBPL2 TMEM45A SLC27A1 RHOG SV2A ARRDC3 PRMT2IP CXCL8 ULK1 IFIT2 UROS PPFIBP1 RAB30 IRF8 PIGQ SH3GL3 DPYD NCAM1 ANXA5 E2F5 DYRK3 RNF123 CARMIL1 ANK1 IL1B ZRANB1 CDCA7L B3GNT8 TLCD4 FCRL5 NRG1 PREX1 PRTFDC1 CEBPB MELK LRRFIP1 GP6 TNFAIP6 KAT8 MS4A7 LYST KLF10 INKA2 NCR1 EPCAM HK1 ZDHHC7 EGF SLK TLE3 PBX1 CLEC1B SLC46A2 LHPP SMIM24 NFE2L3 SYNJ1 FAM174A PDGFRB ASPRV1 TRIM10 PANX2 MAP7D1 CHST12 ITPR1 TSPAN9 MECOM CEBPE RPS6KA5 SLC11A2 TCP11L2 UBE2J1 KLF6 PPCDC FBLN7 MARCHF3 ARV1 CPNE5 RICTOR CD93 B9D1 ARMCX1 DDIT3 PRKCA RGS2 FOLR2 ITGA2B ABTB2 ROPN1L MS4A1 CCER2 TMEM154 HCAR2 APBB1IP PTAFR EIF2AK2 LGALS2 CXCR1 ORM2 NSMCE2 KIAA0232 SLC2A11 TMSB15A FDXR PPME1 TSPAN13 GLT1D1 ROBO3 NAAA DNMT3B HBG2 ELF2 WDR26 CCDC34 SIPA1L2 RHAG BTRC TBC1D2 PPT2 CANT1 CLC VEGFC AKR1C3 TNFSF9 NLRP1 ARHGAP27 CSF3R DLK1 AHSP TPM4 GAL FPR1 FCER1A FZD2 C1QB DTD1 CLIC3 QRSL1 PAK2 THBS1 HVCN1 BLTP1 PLEKHA2 PHTF1 CX3CR1 P2RX1 VNN2 POU2AF1 GPSM3 GAD1 PLAGL1 PYROXD2 THBS4 RESF1 PARM1 RUVBL2 SLC44A1 GAMT SSH3 ZFPM2 ANKRD22 GDPD3 KLF11 THBD LIMS1 CLEC10A ZNF217 GRN ARL4A SULT1B1 RNASE1 EPHX2 DNAJC25-GNG10 PPP1R12A PIMREG SLC43A1 DBNDD1 CEACAM8 FBXO7 ELAPOR1 RP9 GLRX5 FRAT2 ISCA1 PTEN SYCP1 ITM2C GOLT1B APOBR CAMK1G KCNG1 ARHGAP17 ADGRG3 SHANK3 DAD1 YIPF3 NUAK2 ELANE RIPOR2 S100A3 MBOAT7 CEBPA RAF1 ABCC4 GYPB PMP22 TLR1 PLIN2 CD109 DYSF PLEKHH3 POLB RIN1 SGSM1 S100P CR2 FUCA1 SIAE IFRD2 SGCE SGK1 TYMP PLEKHG1 SETBP1 UGT8 VCL ATF5 IL12RB2 MGST3 FEZ1 IGFL2 MS4A3 DHRS9 IFNAR2 TSPAN18 SPTSSB AQP9 NFIB SUMF1 FNDC3B REM2 CRTAP SLC36A4 ADGRE1 CXCR2 SCMH1 CACNA2D4 STAG3 SEC14L1 ID3 ACKR1 EBF1 P2RY13 ACSBG1 PKN2 ZNF701 RGS14 CHMP2A TRPC6 TGFA PPM1K NAMPT BAZ1A CNFN ADCY6 CCR6 TDP2 LITAF IRF9 HIP1R KRT13 CNTNAP3 RAB27B OGFRL1 PFKFB4 TACC2 GYPE NEDD9 COL13A1 LAIR2 MME GPBAR1 ERGIC1 GZMB IMPA2 LONP1 TGFB1I1 HLTF HGD EPOR SH2D1B IDS SLC16A10 DENND5B ARID3A SPAG9 SLC6A16 DAGLA ASGR2 TREML2 FUT8 HELZ2 IL2RA CCR1 FRY ICOS MTARC2 HIC2 GPER1 OSBPL5 PLXNC1 CPNE8 MRPS17 CR1 LDB2 PGLYRP1 BCAR1 TRAPPC6B IL40 ARSD MYCN SH3PXD2A MIMS2 EGLN1 TSPAN5 MX2 PLEK CTLA4 CSRNP1 OTX1 H4C5 PAQR9 HEXB H2AC20 CST3 SLC22A4 PHF20L1 HECW2 SLC24A3 AQP2 PKLR GNB2 DDN SEC22C CLDN23 CALCOCO1 HBZ NT5E FERMT3 B4GALT5 CFLAR SMAP2 CD55 DPP4 PLPP5 FOXO4 RAP1GAP PRDX2 PRKCE LRP10 ECSCR USP15 VSIG1 MS4A6A ATG4A DGAT2 SLC19A1 KMT2C ZNF296 DCAF6 UVRAG PSTPIP2 CNRIP1 STX3 BTNL8 SDCBP ESAM FAM178B DPEP2 PRF1 ZNF532 ITGA2 COLQ TMEM14B RAB38 TSC22D1 SAT2 TMUB2 ACAT1 CD46 TMEM88 KCNH2 TMOD1 ZNF385A TSLIG3A CNTNAP2 SP140 WLS GNAQ MGAM LPGAT1 ALDH2 AVPI1 TANC1 USP49 VPREB3 ARHGAP18 FBXL13 CD14 CD300C HIP1 STX2 FLOT2 DNM1L CD79B MPC2 RDH10 R3HDM4 TP53INP2 TCF4 FLVCR2 C1RL CXADR CD70 FAM20C NEK6 ZDHHC23 VAT1 TST TFRC RFLNB TUT7 SYN2 IFIT3 CD33 UBE2R2 TDRD9 NIBAN3 PBX2 NSFL1C PRSS33 PRG2 MAPK3 C5AR2 MYL4 MGAT3 SLC29A3 GPM6A ABCB10 TKTL1 ASB9 LGMN LNPEP KLHL14 HES6 CD37 LY6G6F C1QA TMEM156 KIR2DL3 ATG2A DUSP4 GGA2 CD200 HCAR3 SLC37A2 MMRN1 SLC24A4 ZBTB32 KMT5A ILK MOSPD2 IGFBP7 ZNF641 PLXNB2 GUCY1B1 TNFRSF10C ADAP2 PHLDB1 ADGRG1 ANXA11 GNA11 GABARAPL2 CAV2 DNASE1L3 PADI2 TRPM6 CNEP1R1 RSU1 AOC1 LILRB3 OSBP2 USB1 ACSL1 LARGE1 CAPN15 CELA2A CD8B CXCL6 MYADM B9D2 BIN3 UBASH3B MAPK14 PAOX SUSD6 PIGX SASH1 LIN7A USP10 ZCCHC7 ASAP1 ELL WASF3 H2AC7 PLA2G4A TRERF1 PRKCZ LRP1 HBQ1 IRF2 MYH10 HLA-DOA ESRRG PCTP HPCAL4 LXN HKDC1 CXCR5 ASCL2 BANP CCND1 RELN NCF1 ABCA1 BLZF1 CASP5 SLC2A9 EMILIN2 CLCN3 CTSL IL5RA RAP1A ELOVL5 CCDC186 HYAL3 PPP1R3D EMP1 HSH2D CDC42BPA SAMD4A SMPDL3A RALGAPA2 CEP63 SLC8A3 CCDC126 FAM8A1 GAS7 KIR3DL2 LAMB2 SLC2A5 PTGDR GBP6 EFHC2 RGS6 PRKAB1 PRSS23 F2RL2 SNX22 PRRG4 TNFSF14 C3orf62 HTATIP2 TTYH2 GCA RBM23 CSF2RB OASL SOS2 IFITM3 H3-5 HERC3 ANG BATF3 TSC22D3 RAD21 TM6SF1 CYP4F12 IRAK3 GUCD1 TNFRSF1A CMKLR1 SALL2 UBR2 FASLG CSNK1G2 SYVN1 PTGDR2 SLC4A1 TUBB2B TRAT1 BLVRB RBPMS2 SH3BP5L FCGR2A SLC25A21 INKA1 PDIA5 PRR13 PLEK2 ASB13 TTLL12 MRAP2 SP110 BCAS4 FRAT1 ANKRD50 MED12L WRNIP1 SMCHD1 H4C2 IFNAR1 PARP9 QTGAL GSDME FHIT BAALC CCDC146 VSTM1 DNAJA4 SRC FCER2 IL4R FAM89A TMEM71 DYNLT5 USP6 PLEKHO2 TNNI2 ARHGAP23 EEF2K SLA RPGRIP1 ZBTB34 PLA2G3 F11R TMEM140 TUBA8 NDEL1 ASGR1 CEP55 C11orf96 COL24A1 MOXD1 WIPF2 SNX25 ZNF398 DAAM1 CIRSR DECR2 MAP3K2 SLC2A14 BMX CDKN2D ALPL ISG15 TMEM176A GSTM5 PRAM1 ST6GALNAC2 DPEP3 FZD1 ACCS PPIC CXCL10 SLC35D3 MAOB GCSAML EP300 METTL13 CRACDL GPR35 CLEC4E ITPRIPL2 ILDR1 VAV2 SWAP70 NUMB SUCNR1 DUSP3 RAB33B ALS2 CD8A MMP9 ZNF503 TNFRSF9 ZER1 TEAD4 NTNG2 MTMR3 KCNJ15 CHST15 FCMR MCL1 MPZL3 DSC2 DEFA4 AIF1L CCR3 ZNF324 TRPV4 GNG10 PRKAR1A COMMD9 TBC1D14 DDAH1 AHCTF1 GFUS CCDC50 ADAM28 SNCAIP SSPN STAT3 IL6R LGALS3 ACBD3 SCPEP1 UBE2C HLA-C ARG1 VCAN PSG9 ERO1A PAPSS1 KLHL2 C5AR1 CMBL RTN1 RYR2 HYCC2 HAGH UPF1 SNCA DPPA4 FPR2 CACNG6 MTMR11 MARCHF4 NPR3 IGF2R LY96 OSM TSPAN17 METAP2 CRK SEC14L4 MICALL2 XKR3 HES5 PRICKLE2 PDGFD MEGF9 RNF149 FLOT1 BTLA FBXL16 ADCK1 NECAP1 RFESD LEPR CYB5R4 TREM1 COP1 ARHGAP9 A4GALT MAN1C1 MINAR1 PKIG SMPD3 CASS4 SOX21 UBAP1 TMEM205 ARHGAP21 IL1RAP RASA1 BCLAF3 FPR3 FCRL2 MUC1 HSD17B14 SORBS1 AXIN2 CCL3 NCF4 LRRC32 TSPAN2 LTBP1 FABP5 DACH1 CDH2 PI4K2A TTC38 VANGL2 RALB CLEC6A PDGFC EDAR ADAR TBC1D8 HSDL2 CAPNS2 SSH2 UBAC1 ENPP3 TBXA2R HBP1 OLFM1 REPS2 EXOC3L4 MYOZ3 MPEG1 ADD2 IL6ST RRM2B LRRC8B WNT11 GDF15 FCRLA PNMT PSAT1 CYRIA TWSG1 TCEAL9 CSF2RA PI16 LGALS12 SCARB2 VWA5A BANK1 APOC1 PINK1 SRXN1 PTGER3 SLC36A1 CALD1 YPEL4 CAMP BPI NADK CACHD1 SLITRK4 RNASE3 PDLIM7 PPP4R1 NFIA ARFIP1 CCNJL GPT2 MACROH2A1 RTN2 CNTNAP3B KBTBD7 SH3GLB1 OTULINL FOXO3 CNKSR3 OAZ2 GHRL DOCK5 SNX29 NUP50 EXO1 TNNI3 CHN1 IL13RA1 RNGTT SPON2 HOXB5 SDK2 ADAMTS1 CMTM8 IL1R2 CYB561A3 CCDC191 CPVL HSPA1A VENTX TRANK1 RNF19B RNF13 ABHD2 LRRFIP2 L3HYPDH OSER1 HAL MAP2K3 KMO NAPSA SLC2A1 OAS1 CA2 AP5B1 FAM53C GCNT1 GALNT5 SLC6A8 KRT23 CD40LG TMCC3 CTXN1 PCK2 H1-2 FBN2 C16orf54 RHD EMILIN1 GAB2 PPOX ADM MSRB1 CCL23 BTN2A1 ABHD16A MMP25 LYN CDS2 FUNDC1 OR10G3 SLC16A3 PGAP6 CD1C SLCO3A1 OAF ELL3 KLF4 PEAK3 HMBS CD1D VASP SRPK2 ALOX5AP PIK3R2 ITPRIP MRPS9 OSBPL6 TALDO1 JPT1 IFT57 GMFG E2F4 SPIB CXCL14 USP32 CCNDBP1 FCGR3B PHF21A MB21D2 TMEM74B DGCR2 ABHD4 DNAAF5 STAP1 FHDC1 SORL1 CYYR1 GLDC TRIB3 KIF2A ST8SIA4 CAPN11 IRX3 KLF1 SLC7A7 RTF2 TFF3 HLX IRF4 BACH2 CAMK2G FREM1 IFT122 PHLDA3 CYSTM1 CPOX FCN1 STARD8 EXOC3L2 PLPP7 ICAM3 NAT14 AQP1 DHRS4L2 CSF1R FAM167A PYGL RRAS SIRPD PDE8B CYP1B1 PLEKHF1 KEL ANPEP ZFHX3 ADK HACD1 SDC4 G0S2 HLA-DOB CEACAM6 OSBPL10 EAF2 TFDP1 EPHB1 RAC3 CDT1 TNFAIP2 MEOX1 SLC15A4 CALB2 VPS8 TCL1A CALML4 ADORA3 CTBS ASS1 MAX NABP1 TRIM9 LYSMD2 MAFB H3C4 TLR10 FUT7 NLK GNLY DIPK1B DEPTOR ZNF350 MAK ALG10B RAB3IL1 PROSER2 ART4 PTPRK KLHL42 LILRB1 MEX3B HAPSTR1 CFAP45 ARK2C RASSF3 FNIP1 RNF213 UGT2B17 ESPN FGFR3 MYOM2 FAM177B P2RY14 ST3GAL3 EXT1 SERPINE2 AK2 ARSA KLRD1 CHST7 HMOX1 BSG TMEM63B RNASE4 SPRED2 ARAP3 GPT CSRP1 ZDHHC18 NDUFAF3 RASSF4 SYNGR1 VWF MARK2 RPS6KL1 MBD6 NDN AIM2 DEF8 TAC3 DPCD TNFRSF13C LMTK1 TMEM51 CD247 TFE3 BCL6 PLD3 EEPD1 HSD17B7 SEL1L3 CCR2 LAPTM4B ARHGAP25 GMIP FRMD4A EBI3 CDHR3 CD248 IRAG2 DUS2 KIF27 PTGS2 CCNE1 KRT19 ZNF281 CD83 IGF1R TCEAL1 CD160 GASK1B PLVAP ST3GAL4 RFX2 ERICH1 ITPK1 GATA5 MYB LAMTOR4 NRBF2 BLK HBE1 RHOBTB3 PTPRO NMUR1 AGO4 ZNF154 ZBTB16 AMD1 AFG3L2 LRP11 TSPOAP1 FHL3 ZNFX1 XYLT2 CD68 FCRL1 MLLT11 PTGS1 MINDY1 DNAJC12 C1orf198 CACNA2D3 NT5M LAMP2 CCDC88A AKAP19 SLC6A6 RAB11FIP1 TUBB6 SPR RNASEL SLC25A44 AP1S2 ORM1 KANK2 ST3GAL6 ADIPOR1 TPGS2 ADA2 SREBF1 OR52K2 TCEA3 SYPL1 RPS6KA4 XPO6 RNF145 TNFRSF13B STRADB CWC25 ACOX1 RIGI CXCL2 S1PR3 ALOX12 ELOVL7 KLRC1 EVI2B DENND3 HTRA1 RNF222 CHIC2 PHC2 LIMK2 PTGDS PCYOX1L C3orf52 GSK3B TNFRSF25 RHPN2 NIBAN1 COBLL1 NSUN7 SOCS2 SLC2A3 ST6GAL1 MYO1F ELL2 GJA4 RTKN2 GADD45GIP1 IL1RN SLPI DOCK1 ZDHHC1 STARD10 JAML YPEL3 SIGLEC10 DNAJC3 SLC30A5 TCN1 PLCH1 ANP32A ISM1 POLD4 CCNG2 RPGR PPP1R14A TBL1X SMCO4 NLRP12 MAN2B1 SIGLEC5 CAPRIN2 FKBP4 ARHGAP24 KCNJ2 TRIB1 ITM2B HCK OLR1 PLA2G7 IKBIP MYEOV RARRES1 ASNS KIR3DL1 CA8 ANXA2 MARCO MINPP1 WNT7A ATOSB ABCG1 HLA-DQA1 LGALSL HOMER3 SLC6A9 CAMK1D RFFL RUBCNL TOPORS UBE2B C1orf54 BCL3 PID1 PDK3 MAP2K4 BKGD NECAB2 KIAA0930 CASP8 ARHGAP26 ARHGEF40 NCS1 TLCD5 ABCC5 PIK3CD GNAI3 CD163 RGL4 SPNS3 LGR4 SEMA4D IFRD1 AEN ZNF395 GP9 FERMT2 TMEM98 ATG16L2 HTR3B CSNK1G3 TGFBI RSAD2 LAT ZNF646 KLRC3 TGM2 PLPPR2 ITGA8 SBNO2 MS4A14 H2BC5 GYPA ZNF438 NAGA LST1 SLC12A6 CEACAM3 AFF3 LRP8 HOPX UBN1 EPB42 ALAS2 MLF2 KIR2DL4 TTYH3 CA1 LY6G6D CYP2S1 MIPEP ABHD3 DEPDC1 CDIPT FAIM COL4A4 ABR CPPED1 PNOC NOTCH1 SCYL1 CD40 KIF1B CXCL1 BCL2A1 RALBP1 MPL PDZD4 SYBU ALDH7A1 DNM3 TMEM14C SVIL TGM3 CHSY1 STXBP5 KLRF1 CLEC3B ANTXR2 TCEAL4 TLE4 SPTB DPYSL2 STAB1 SMARCD3 BEST1 SLC38A5 TPST1 CTSB MYLK PELI1 FAM171A1 FOSB TNIP1 HERC5 CD72 NFAT5 CD22 ZFAND3 TM7SF2 IL15 GUCY1A1 CABIN1 RIT1 TPP1 TNFRSF10B IPO11 OXER1 ANKRD33 ANK3 PPP1R3B EZR MIDN DAPK2 ERMAP TSPAN3 MAP1A LDLRAD4 NREP SLC25A39 MEIOB CYTH4 CTDSPL CEP19 E2F2 IL2RB TNFSF13 HSPA4L MMP8 RRAGD CPA3 MPST RAB3C LINGO2 GK5 LRG1 BCL10 RBPJ FXYD6 TMEM163 MAL PCNX1 SOD2 BNC2 CBS P2RY1 N4BP2L2 LGALS3BP TTC27 TRIM39 FNBP1L C1orf21 DCBLD2 SYT17 PLOD2 TPSG1 MNDA HMGN1 LIM2 CLDN14 FKBP14 NDFIP2 ISOC2 GAL3ST4 CYBB MXD1 CREBRF SLC16A9 IL17RA GCHFR BEND5 SPX AMHR2 CTSZ PCSK9 SACK1A CPXM1 CREB5

Column: pgen.1005274.s014.xlsx-Tabelle1-Unnamed_1
Caption: of which 38 (~18%) remained significant after multiple testing correction (FDR < 0.05, see **S2 Table**)  Replication using data from the DILGOM study.(XLSX)  Click here for additional data file
Genes (140): IFIT1B ATP5PF RERE SESN3 MYO1F GRAMD4 HDC REM2 KRT86 MMP25 HSH2D APEX1 NEU1 AVPI1 UBE2F RAB11FIP1 SNRPD2 ABCG1 CPEB2 ATP5MF PTPRE METRNL RPL11 UQCRB TYROBP TAP1 CA1 REXO2 AHSP CPT1A ATP5MG RPL34 FBXW8 PTGS2 COMMD6 TMEM203 SUSD6 STRADB SAR1B FECH BTLA NR4A2 ZMAT2 RAB2B PAX7 PPM1F AMDHD2 TOP1MT RPS15A ELOB SLC45A3 TMEM165 TNFRSF21 CELF2 MMP8 RPL41 TP53INP1 TACC1 CMTM3 SNCA SLC25A20 DNAJA4 CASP9 ATP5ME AQP9 ITM2C NFYA GLRX5 RPS24 PRSS33 COMMD8 TMEM184B HIGD1A LAT2 GATA2 OLR1 DCAF12 RPIA RPA3 TENT5C UQCRH GYPE LTBR MXD1 PLIN2 UBL5 ARL4A STX3 ABCF2 ARHGAP25 PPP1CA SF3B6 KMT2E HMGXB4 NOTCH1 RIC8A ATP5PD RPS27L PNP COX6C HAL RPL12 S100A8 PDCD10 GZMB PDK4 DPH3 COXFA4 MAP2K4 SEMA4D PISD RAB24 RPS27 BTF3 ERH GTF2H5 N4BP2L2 BCL6 ALDH3B1 FCMR KRT1 RPL26L1 ABCA1 TMEM126B POLR1D COL17A1 BOLA3 UQCRQ TOMM7 OLIG1 LRRC26 RPL39L COX7C LAPTM5 PITHD1 CUTA MRPS18C BPGM HSPE1 OLIG2
